Source: Rummagene, which extracts columns of genes from supplementary tables. Genes are given as human symbols even where the study used another organism, and not in the table's order.

Genes (84): PLIN3 PLIN2 PLCB4 PLIN4 FAS LPL PLPP3 PLCG2 PLCH1 PLCG1 ACSL6 AGPAT4 FABP7 GPAT4 SLC27A3 SREBF1 DGKQ PLIN5 MOGAT3 ACSL3 ADIPOQ SREBF2 SERTAD2 FABP5 FABP6 ACSS3 ACSL4 GPAM FABP1 ACSL5 ACSL1 LIPH PPARA PNPLA2 PLPP1 DGAT2 APOB AGPAT1 PLCB2 SLC27A1 DGKG CD36 PLIN1 PLCH2 MGLL DGKB MOGAT2 PDE3B PLCB1 PNLIP PLCE1 GPAT2 DGKA AGPAT3 LIPE DGKH ABHD5 ACSS2 CIDEA FABP3 DGKZ GNPAT MLXIPL GOT2 PLPP2 SLC27A4 PPARD AGPAT2 ACSS1 DGKE DGAT1 ACACA PLCZ1 AGPAT5 SLC27A2 PLCD3 FABP4 MOGAT1 DGKI CAV1 PLCD4 FABP2 PPARG PLCB3
Column: srep14187-s9.xls-Sheet1-Supplementary_Table_S9_List_of_animals_and_genes_used_in_this_study; srep14187-s5.xls-Sheet1-Supplementary_Table_S5_Analysis_of_the_selective_pressure_acting_on_TAG_metabolism_genes_derived_from_the_cetaceans_only_dataset_M8_M8a_model; srep14187-s4.xls-Sheet1-Supplementary_Table_S4_Analysis_of_the_selective_pressure_acting_on_TAG_metabolism_genes_derived_from_the_cetaceans_only_dataset_branch-site_model; srep14187-s2.xls-Sheet1-Supplementary_Table_S2_Analysis_of_the_selective_pressure_acting_on_TAG_metabolism_genes_derived_from_the_all_mammals_dataset_branch-site_model
Caption: Supplementary Table S9

Genes (42): CIDEA PDE3B PLIN1 SLC27A2 PLCD4 SLC27A3 PLCB4 FABP6 FABP2 PLCD3 PLCZ1 PNLIP SREBF2 APOB ACSS1 DGKQ ACSL1 PLCH2 PLCH1 GOT2 MLXIPL PLCE1 DGAT1 DGKG MGLL ACSL5 FABP4 MOGAT2 GPAT2 DGAT2 AGPAT5 GNPAT ACACA CD36 DGKA GPAT4 PLCG2 ACSL6 MOGAT1 PLCB2 PLPP2 DGKH
Column: srep14187-s6.xls-Sheet1-Supplementary_Table_S6_Positively_selected_sites_of_TAG_metabolism_genes_identified_by_PAML_DATAMONKEY_and_TreeSAAP
Caption: Supplementary Table S6

Genes (40): PLCG2 ACSL5 PDE3B PLCH2 DGAT1 DGKH CD36 MGLL GPAT4 CIDEA DGKA MOGAT1 PLCE1 PLCD3 ACSL6 DGAT2 SLC27A2 PLCZ1 SLC27A3 GNPAT FABP2 MOGAT2 AGPAT5 PLCD4 ACSS1 ACSL1 DGKQ PLCB4 APOB PLPP2 PNLIP ACACA SREBF2 PLIN1 PLCH1 FABP4 PLCB2 DGKG GPAT2 GOT2
Column: srep14187.nxml--Gene
Caption: genes were determined to be positively selected in cetaceans by the Datamonkey web server (**Table 2**)  Positive selection in 41 cetacean TAG metabolism-related genes based on the analysis of the cetacean-only dataset by PAML, DATAMONKEY, or TreeSAAPACACAACSL1ACSL5ACSL6ACSS1AGPAT5AGPAT6APOBCD36CIDEADGAT1DGAT2DGKADGKGDGKHDGKQFABP2FABP4FATP2FATP3GNPATGOT2GPAT2LXRbMGLLMOGAT1MOGAT2PDE3BPLCB2PLCB4PLCD3PLCD4PLCE1PLCG2PLCH1PLCH2PLCZ1PLIN1PNLIPPPAP2CSREBF2

Genes (18): DGAT1 FAS PLIN4 APOB MOGAT2 MGLL SLC27A4 DGKZ SLC27A2 PLCB3 PLCB2 MOGAT1 MLXIPL LPL PLCH2 PNLIP LIPE ACSL1
Column: srep14187-s3.xls-Sheet1-Supplementary_Table_S3_Statistical_Tests_for_parallel_convergent_nonsynonymous_amino_acid_substitutions
Caption: Supplementary Table S3

Genes (74): LIPH PLIN5 DGKE DGKZ DGKB PNPLA2 SREBF1 LPL PLCH2 DGAT1 SLC27A2 PLCZ1 DGAT2 PLCB1 PLCG2 PLPP3 AGPAT3 FABP5 ABHD5 ACSL1 PLCG1 FABP6 MOGAT2 SLC27A1 GPAT2 SERTAD2 DGKA AGPAT5 ACSS3 PLIN4 SREBF2 FABP2 FABP1 SLC27A4 FASN AGPAT1 PDE3B AGPAT4 PPARD ADIPOQ DGKQ PLAAT3 DGKG CAV1 ACSL6 PLCE1 ACSL5 AGPAT2 MGLL PLCB2 GPAT4 PLCD3 PNLIP PLCB3 GPAM PPARG PLIN2 ACSS1 APOB ACSL3 CIDEA PLIN3 DGKH DGKI PLCH1 ACSL4 LIPE ACACA GNPAT FABP4 MOGAT3 SLC27A3 PLCD4 PLPP2
Column: srep14187-s8.xls-Sheet1-Supplementary_Table_S8_Ensembl_IDs_of_all_TAG_metabolism_genes_used_in_this_study
Caption: Supplementary Table S8

Genes (81): AGPAT5 CD36 NR1H3 PLPP3 ACSS2 SLC27A1 DGKI SERTAD2 APOB DGKZ ACSL4 PLIN4 LIPH GPAT2 PRKAA2 DGKQ PLIN3 LIPE DGKH LPL DGKG DGKA PLCG1 MOGAT2 GNPAT FABP5 FABP7 ACSS3 ACSL5 MLXIPL PLCE1 PLPP2 SREBF2 ACSL1 PLCD4 PLCB4 DGKB DGKE PLCG2 AGPAT4 SREBF1 DGAT1 PLCB3 NR1H2 PLIN5 SLC27A4 MOGAT3 PLIN2 ADIPOQ PPARG FASN PDE3B C3 DGAT2 PLCB2 ACSL3 PLCZ1 ABHD5 PLIN1 MGLL CIDEA PPARD FABP1 PNLIP AGPAT3 PLCH1 FABP2 PLCB1 SLC27A2 ACSS1 FABP6 FABP3 PLCD3 MOGAT1 PNPLA2 AGPAT1 GPAM ACSL6 SLC27A3 PLCH2 GPAT4
Column: srep14187-s8.xls-Sheet1-Unnamed_1
Caption: Supplementary Table S8

Paper: PMC4585638
